Paper: PMC10164321
Gene lists read by software from the paper's tables and supplementary files (Rummagene). Names were converted to human gene symbols, whatever the organism studied; row order is not kept.

Column: 12885_2023_10850_MOESM1_ESM.docx-0-Genes
Caption: After retrieving the Gene Expression Omnibus (GEO) database (http://www.ncbi.nlm.nih.gov/geo/), three HCC datasets GSE62232 [24], GSE**1**  Additional file 1: Table S1. Total 52 pyroptosis-related genes
Genes (52): GSDMA, CASP9, CHMP4A, CASP4, NOD2, CHMP4C, NLRP6, CHMP4B, PJVK, CASP6, NLRP7, TP53, TNF, ELANE, TP63, SCAF11, CYCS, IL6, GZMA, TIRAP, HMGB1, PYCARD, IL18, GSDMD, PLCG1, AIM2, CHMP3, NLRP3, CHMP2B, BAX, CASP8, GSDME, NLRP2, IL1B, CHMP7, IRF2, GSDMB, NLRP1, IRF1, CASP1, IL1A, GZMB, BAK1, PRKACA, NLRC4, CASP5, CHMP6, NOD1, GSDMC, CASP3, CHMP2A, GPX4
